Paper: PMC12595603
Gene lists read by software from the paper's tables and supplementary files (Rummagene). Names were converted to human gene symbols, whatever the organism studied; row order is not kept.

Column: EVA-18-e70178.nxml-TABLE_1-Gene_name
Genes (19): AASS ALDH3A2 CLCN5 GGT1 GSTZ1 KCNAB2 KCNIP1 KCNJ5 KCNK16 PRDX2 SCN11A SLC10A2 SLC12A4 SLC12A9 SLC20A1 SLC24A2 SLC7A8 SLC8A1 TRPA1

Column: EVA-18-e70178-s001.docx-1-target
Genes (36): CACNA1A CACNA1E CACNA1H CACNA1I CACNG3 CLCN6 CLCNKA CLIC5 CYP27B1 CYP2D6 CYP2U1 CYP7A1 GAPDH HCN1 KCNA4 KCNE5 KCNH3 KCNIP1 KCNJ16 KCNK10 KCNK16 KCNK18 KCNK5 KCNQ2 KCNQ3 KCNS1 KCNS2 KCNV1 PC SLC10A3 SLC7A13 SLC7A6 SLC7A8 SLC7A9 SRR TRPA1
